Gene lists read by software from the paper's tables and supplementary files (Rummagene). Names were converted to human gene symbols, whatever the organism studied; row order is not kept.

Genes (10): F12 ATP5PF F11 F5 F2 F10 F3 F8 F9 F7
Column: dddt-10-4031.nxml--Formulations
Caption: the mucoadhesive tablets upon their in vivo application to three volunteers are shown in **Table 4**  In vivo mucoadhesion properties of BH.2HCl mucoadhesive buccal tabletsF1F2F3F4F5F6F7F8F9F10F11F12

Paper: PMC5167456
